Paper: PMC3193935
Source: Rummagene, which extracts columns of genes from supplementary tables. Genes are given as human symbols even where the study used another organism, and not in the table's order.

Column: v1.xml-Table_3-Gene_Symb
Genes (35): AHI1 APBA1 CAMK2D CASK DAAM1 DSTN EMD EPHA5 ETFA GRB10 GRIA4 GRK2 HBP1 HMBOX1 HPCAL1 ILF3 MTSS1 NCAM1 NFATC3 NMI NXPH1 POLE3 PRDX1 PSMD7 PTAFR RAD21 RICTOR RUFY2 SNAPC2 SPARC SSH2 STXBP3 TERF1 VLDLR ZCCHC12
